Source: Rummagene, which extracts columns of genes from supplementary tables. Genes are given as human symbols even where the study used another organism, and not in the table's order.

Genes (328): CDK16 ABCG2 ABCE1 MAPK10 MAPK9 CDK5RAP1 HDAC4 NFKBIL1 STAT3 ABCB7 TRAFD1 GSTT2 HDAC9 TXNRD1 XIAP ABCC10 GSTM2 BCL11A HDAC5 CDK19 PIK3CG GSTM5 ABCD3 SOD3 GPX3 TRAF3 PIK3C2B TRAF6 TXNRD3 RELB ABCG1 HSPA12A CDKN1B HSPA4L HSPA1L NFKBIA ABCA2 HSPA12B HDAC7 TIPE3 TNFAIP6 JAK1 ABCG4 NFKBIZ GSTM4 GSTA4 HSPA8 TNFAIP8L2-SCNM1 CASP6 ABCA6 TXN2 ABCC4 STAT2 TRAF1 CASP4 BCL11B TXNDC11 CASP5 CDK14 MAPK8IP3 BCL6 GSTA1 STAT5B NFKBIB TNFSF13 TRAF7 BCL7A HSPG2 ABCA8 NFKBID TXNL4A CASP2 JAK2 CDK7 GSTM3 STAT4 STAT6 FAS MAP2K6 ABCB1 HSPB7 ABCA7 TXNL1 FASTKD3 GSTP1 ABCB5 ABCB10 GSTT4 ABCB8 ABCF3 HSPA13 ELP1 CDKN1C ABCC5 HSPH1 PIK3C3 HDAC11 TNFSF10 MAP2K4 MAPK4 CDK11B GSTA2 ABCA12 CDKAL1 TRAF3IP2 HSPD1 TIPE1 ABCA3 PIK3C2A TNFRSF25 GSTO1 GSTK1 ABCC9 MAPK13 MAPK3 ABCD2 CDK2AP1 GSTT2B CDK18 BCL2L14 MAP2K2 CDK6 BCL3 CASP10 HSPB1 TNFSF4 FASTKD2 CDK13 ABCA10 GSTM1 BCL9 TRAF3IP3 TNF IFT25 HDAC2 MAPKAPK5 HSPE1 TXNDC9 TXNL4B IKBIP MAPK8 ABCD4 TNFAIP2 TXNDC5 BCL2L2 BCL2A1 TNFRSF14 CDK5RAP2 BCL2L2-PABPN1 CDK5R1 CDK4 TNFSF12-TNFSF13 CDK5 NFKB2 TNFAIP3 BAX TNFSF12 GPX8 HSPA1B TNFSF14 TNFSF11 CASP8 CDKN2AIP ABCA13 MAP2K3 HSPBP1 GSTCD TNFRSF19 TNFSF15 MAP2K5 TNFRSF10C CDK17 ABCC1 SOD2 FASTKD1 CASP7 HSP90B1 GPX4 FASTK TNFRSF12A PIK3CA TNFRSF17 GPX6 HDAC10 GSTA3 IKBKE TNFAIP1 ABCC6 HDAC8 HSPA9 CDKN2C HSP90AA1 TNFRSF13B ABCC11 TNFRSF1A HSPA14 MAP2K1 MAPK7 ABCC8 RELA HSPB8 PIK3C2G CDK2 CDKN2D MAPK1IP1L GSTA5 CDK5RAP3 CDKN3 IKBKG GSR CDKL3 ABCA4 BCL7C HSPA2 TXNRD2 BCL2L15 ABCC2 GPX2 CDK10 TNFRSF10D CDK12 BCL10 TNFRSF11A CDKL2 TRAF2 TNFAIP8 BCL2 TXNDC15 ABCG5 HDAC3 CDKL5 CDKL4 PIK3CB GPX5 TNFRSF21 HSPE1-MOB4 CASP14 TNFRSF4 MAPKAPK3 CDKL1 TXNDC16 CDK8 TNFSF9 ABCC3 CDK3 TNFRSF10B CASP8AP2 HSPA5 ABCA5 ABCA1 CDK9 TNFSF13B CASP1 GSTZ1 HSP90AB1 PIK3CD IFT54 TNFRSF1B ABCF1 BCL7B MAPK12 STAT5A TNFRSF11B GPX7 GPX1 HDAC6 CDK2AP2 TNFRSF18 ABCA9 TRAF5 MAPKAP1 CDKN2B BCL6B CASP9 CDK15 CDK20 TXNIP CDKN2A CASP3 ABCF2 NFKB1 CDK1 FASTKD5 ABCD1 HDAC1 MCL1 FASLG FASN XTBD1 TXNDC12 SOD1 MAPK11 TXN MAPK6 JAK3 MAPK8IP1 ABCC12 BCL9L MAP2K7 IKBKB HSPBAP1 NFKBIE CDKN1A BCL2L12 MAPKBP1 ABCB4 ABCB6 TNFRSF10A TNFSF8 CFLAR TRAF4 BCL2L11 BCL2L1 TNFRSF8 MAPK1 TNFRSF6B TXNDC17 BCL2L13 CDK11A MAPK14 TNFRSF9 STAT1 HSPA6 GSTO2 ABCB9 HSPA4 MAPKAPK2 TIPE2
Column: mmc6.xlsx-HDACi_resistancePathwayGenes3-GeneName
Caption: examined the expression of genes in these pathways (n = 361) (Fig. S2C and **Table S6**)  Table S6Genes in previously reported HDACi resistance pathways

Genes (403): PPFIBP1 DHFR NUF2 KDF1 CAPN12 MMP8 COXFA4L2 BUB1 CRISP3 RASIP1 ZNF821 SPC24 SV2B COL19A1 STAT4 SH3YL1 ESPL1 KRT17 LCN2 SLC17A9 CENPI TMIGD2 GMPR CCR6 APOC1 PLXDC1 DEFA4 PLPP2 PLLP ECRG4 PYCR1 KMT2C TYMS KCNT1 ROBO3 XBP1 AR CCDC34 PIR DCN CPNE5 IFFO2 PTGDR CDC6 PBK SLC16A14 PPM1H DDX11 HJURP KIR2DL2 EDN3 CTSG GPR68 HMMR TNFRSF17 WDR86 TENT5C MAP6 DTX2 TPST2 H2AB3 CCL5 SLC22A23 CLDN7 DTL HLA-G RRM2 LYNX1 BCL6B CCNA2 RBAK DIAPH3 CDCA7L ARMH1 MCM2 CCL28 CEACAM8 UBE2H TCL1B SPTSSB RPS6KA3 ZACN CHSY3 CEP126 FAM174B NFIB CDCA5 ATL1 AUTS2 ITGA7 CDK6 NR1D1 AKAP12 LASP1NB NAALADL1 GFAP CDCA3 CCL20 PRXL2A ATP8A2 CDK1 OXCT1 PRMT2 CCNB2 KCTD7 IGH LIMS3 FAM149A ZNF676 SYNE3 PIP5KL1 AFF2 GSTM3 PTCHD1 ITGA2 BACE2 KIF20A ARPIN-AP3S2 AK5 FAM50B TNFAIP3 ZNF695 CD248 KLHL4 KCNMB3 ACVR1C TTC7B RGS1 HSD17B1 DUT CFH FOXP2 SERPINB5 PLK1 BTG3 MRC1 ZBTB16 AKR1C4 BAMBI CHEK1 TK1 LAMA5 PHGDH DAB1 RAB13 ANXA3 ZNF683 CLGN ARHGAP32 LEPR SLITRK4 HOXC10 AGFG2 PURB POMC EFHC2 NUCB2 TMEM237 PLEKHA7 UBE2C S100B ZCCHC14 NCAPG CDCA8 PIK3C2A MYO7A EFNA1 KLHDC9 CYB561 ESRP1 AIRE KCNMA1 PPP1R1C CKAP2L CD38 MZB1 MYBL2 ETV1 ACE CDH1 NPHP4 DMPK NXPH4 PDE1B DEFA1 DNAJB5 CLOCK GARRE1 IGLL5 ACOT4 CDC50B TPSAB1 CPB2 OTOF DNAI2 LEMD1 ENPP5 TRB CD160 TSHR FAM229B RYR1 RCAN2 LZTS1 GALNT5 BCL2 CITED4 CLEC4M NCR3 TCN1 FBXO17 GOLT1A CTNNAL1 MIX23 PCLAF NUFIP2 CHAF1A ZNF235 SNX9 DERL3 CDC45 UHRF1 DACT1 RAD51AP1 PAX6 MCM4 TSGA13 NOP16 RAB30 RFLNB COCH TWIST1 CA6 SSPN HKDC1 CBS BSPRY UBE2NL TRERF1 CD59 SEMA3A ARRDC3 CNTNAP1 ARG1 MIMS2 MYO1C UAP1 ALDH1A3 TXK RFPL2 CRACDL GIPC3 ZIC2 SUSD4 DNAI3 SLC4A10 KRTAP29-1 OIP5 OR2A1 GLB1L2 CENPH TUBB8 CHTF18 POU4F1 CPA5 FAM169A UBE2F MYL9 MMP12 NCR1 UNC5CL GINS2 TSPAN6 CXCL10 BIRC5 CHRNE PSAPL1 ITGA11 BCL7A ACBD6 SPACDR LGALS9C CAMP HOXC4 CHIT1 TPO CR2 LCTL ITGB4 C1QC CDK14 RGPD1 SLC2A5 MEST DMRTC1 PERP CEMIP RTBDN SAMD11 NRP2 ALPK2 LRP4 DLGAP5 CDT1 TIPIN ZNF800 STAP1 PLEKHA1 CELA1 FXYD7 LAMC3 PLEKHA8 SPINT1 KIAA1614 SEC14L3 ELL2 FEN1 NOG TP53INP1 CCR10 TXNDC5 EPCAM PARD3B PRR7 TSPAN15 ZNF526 MMP28 GTF2I SCN7A SLC22A3 KIF2C CAV1 POU3F2 KRTCAP3 CD7 MS4A3 SLFN12 PTGER2 CENPU VCAM1 DUSP8 RHBDL1 KRT73 TMEM106C BAG2 ZBTB33 SLC16A11 TMPRSS11E CNFN IL2RA CDC20 IFNG GOLGA8G MAGED4 PLK4 ADGRG1 SMAP1 GSTM1 LDOC1 MAP10 USP18 CXCL12 LGMN SKA3 ZNF334 ABCA4 ST14 PRC1 PLXNA4 IFI27 FHL1 TMEM168 RAMP1 PDGFB AP1M2 TACSTD2 LAIR2 PLEK2 DEPDC1B KCNA6 NTN4 ADTRP FLNC POGLUT3 RBM11 SAMTOR APOBEC3B IL13RA2 KIF23 RASGRF2 KIF26B PIK3C2B RHOU IGFL2 BAIAP2L1 GDPD5 TCL1A RAB25 GRB7 ZNF853 CDKN3 TFAP2D GRM7
Column: mmc4.xlsx-Resistant-v-Sensitive_DEGs-Gene
Caption: with significantly different expression in resistant versus sensitive samples (Fig. 2A–B and Table S3, **Table S4**)  Table S4Genes differentially expressed in resistant compared to sensitive samples and Romidepsin-treated versus untreated healthy CD4+ T cells

Genes (1648): DSCAM TBC1D16 DMAC1 RAPGEFL1 IRF9 PTGDS PPM1J ARHGEF19 SCUBE3 TESC CELF2 GMIP MFAP1 GZMM NAGS GNAZ CD300LF DDIT4 LILRA6 SIRPB1 PJVK IL18BP PTPN4 LIMS2 H3C4 SYP SYTL5 USP13 NXPH4 SMPD3 GRHL1 WHRN AFDN VIM C1orf198 CRACR2A CARD8 METTL1 KIF3A DPEP2 HSF2 PECAM1 ARL4C HACD4 SEZ6L2 EFNA1 TOR1AIP2 HS3ST3B1 MMP24OS GPR153 RBM3 FXYD7 SNAPC1 TMEM237 HACL1 SRPK3 RAB32 STARD9 ST6GALNAC1 DYNLT3 NBEAL1 ZNF547 PDE10A YPEL4 WNK3 PITPNM2 LSP1 ANKRD26 ALOX5AP FBXO3 APOM SLC8A3 PNOC PCCA RGS17 ACAP1 MICALL1 THOC3 TMBIM4 MLLT6 ARHGAP27 TRPV3 LCA5 RND1 LZTS3 HCST UTS2 LACTB2 HAPLN3 NCR3 MICOS13 HBEGF CDKL2 CHST15 C16orf54 TNFRSF12A ADORA2A RGL2 EMP1 PRUNE1 METTL14 MAP4K1 TIGIT ACO1 TMEM59L HSPA1L ELFN2 PSTK RHBDD3 GPSM3 PPP4R4 WDR1 ADCY6 CHRNA10 ACTR3C GATA3 DDX17 LMO2 KLRG1 JAG2 GATD3 CBX2 SYCP1 TNFSF12-TNFSF13 RPS6KA5 LGMN TSC22D3 APOC2 EVI2B ATP1B2 CNN3 SULF1 PDE6G GZMA CHML TLR8 CHD7 RASGRF1 SLC14A1 FUCA1 CHCHD5 TMCC2 RHOB CD14 AHI1 MZT2A AP5S1 KLF6 SNTB1 CRTAP S100A9 MS4A7 WDR89 RAP1GAP2 INPPL1 GAL3ST4 ACYP2 PTPN6 LILRA3 CEP170B MYO1F CD84 ARHGEF18 SIRAL1 BATF3 LGALS3 SIAH3 ISG15 H1-0 ITPA PSMD5 HAAO MDGA1 STPG1 VPS51 TPM2 CD99 HLA-DPB1 CORO7 MDH1B PTGS2 ARRB1 DUS3L S1PR4 RDH11 CPVL SLFN12L FOS SORBS3 UCP2 FCGR1A TRAIP CSK ZNF880 P4HTM ZC3H4 TRDN JPT1 TMEM81 RAC2 MT1E BAGE FPGS RFX2 RMI1 PTRHD1 SERPINB6 MAGED2 ZMYND8 AFG1L FOXRED2 PFKFB2 CFP ZAP70 MS4A6A UNC93B1 CLDN12 PPP1R18 JADE2 SMAD7 RIN3 ARHGDIB ZBTB38 STK3 DNAAF3 VAT1 FERMT3 PDZD11 GKAP1 DTD1 CCNE2 COMT RPH3A IZUMO4 EPC2 CXCR3 ITGAD IGSF22 VSIR ZNF774 FOLR3 HPX IFT81 TOX ROM1 SERPINB2 FCN1 SLC5A3 ARHGEF6 TDRD1 SYTL2 POLE2 KCNH6 USE1 MYL12A BRDT PTK2 CARD16 SRR GMCL2 SPINK2 ARG2 CABLES1 LST1 FBXO43 CLEC5A EMB NRM SMIM20 GSTZ1 MYO15B POGLUT2 CYSLTR1 TMEM94 DHRSX SERPINA1 CHEK2 MSRA ZNF226 CNTN5 IFIT1B MCMDC2 VDR FGF9 SLC4A11 FOXP3 JAK3 NECTIN3 BDH1 CNTLN GNL1 AKR1C2 ANKRD36B PI16 FZD5 ATP6AP2 TYROBP RNPEPL1 HLA-F INPP5D PARP10 INKA1 IRAK2 CORO6 AK7 PEX12 SLC22A5 CYSTM1 CELA1 H2BC3 SPI1 CREM RAB25 IGFLR1 ATG4B CLEC4A ADGRG1 ITGB4 ZDHHC9 ECHS1 ERBB3 KLRK1 S100A11 CCNI2 GPBAR1 SYT11 DUSP14 TAFA2 TRABD2A FGR U2AF2 CNGA1 FCER1G APOL6 MAN2B2 SLC6A8 MLIP HMGB1 RNF44 USF2 CDK2 POLR1A POU4F1 MAL TNFRSF8 ITGAL SLC39A14 FSD1 RSPH10B SMTN SAMD15 KIF5C RBM43 UBE2T TMC6 PSMB8 AVPI1 HKDC1 NT5E HLTF SLC1A3 AGTRAP MGST2 CYP1B1 ALG14 TYW3 CD163 TREM1 ASIC3 DUSP1 COA3 GABARAPL2 RGS16 KDM5B PLAC8 SUPT3H MCL1 ZNF185 CCDC82 COTL1 CKB MAF MX2 TP53 ABCA8 CNPY3 PLXNA4 NME7 KIF17 PEG10 F13A1 LGALS3BP GCDH ZFHX2 CYRIA EGFLAM CCDC138 PIERCE1 PRR5L CEP19 CALHM2 PARP2 TMLHE TSKS MAD2L2 C1orf54 TLE5 STK39 SYNE3 TTC21A CD1E LILRA2 CABYR IQSEC1 TNFSF12 FAM229B ARHGAP10 FCRL5 NFAM1 PVRIG SC5D PRPF40B AGRN RBM11 CPNE2 AKNAD1 CIDEB L1CAM EPC1 SAMD9L CD207 TRPV2 RNF125 PODN DNM3 GPNMB PARS2 CATSPER2 BCL2 DSEL TREM2 KIAA1958 RMND1 HMGN2 ITGA7 CD79B LRP6 FXYD1 CD4 HIGD2A SERTAD3 PI4K2A MYNN CCND2 GNG8 PFN1 NINJ2 CTLA4 CD3G ZMYND19 ISG20 RCSD1 GNGT2 AK8 PIK3R6 TMEM204 TSPAN32 DYRK4 SCP2 ACSL5 ATP6V1G2 REEP6 CARD9 DOCK11 PRXL2A ARHGAP4 GPR161 RGL1 IRF2BP2 BTN3A3 WNT11 TTC32 RNASET2 BAG3 PPP1R9A UNC13B ADAD2 AKR1C4 SDC4 CCR3 ELL2 SERPINE3 BMERB1 PTDSS2 TRIP10 TLCD4-RWDD3 ADAMTS18 GRPEL2 IFI27L1 HSPA6 ETS1 HERC5 CST3 PCLAF C1orf162 SULT1A2 EMILIN3 RGL4 IL27RA EYS PRAM1 MZF1 CYBRD1 MYBL2 POLN GFPT2 H2AC17 MBNL3 CD27 CDS1 PAPPA2 PPFIA3 MTMR11 MTFR1 GTF3C6 GIPC1 MT1F MNDA ZNF565 MATCAP1 HOOK2 OXNAD1 CCL22 ABHD14A CAMK2N2 NRSN2 PLCXD2 EIF4E2 STARD5 HOPX CATSPER1 RIOK2 LY6G5C WDR19 H1-1 PLA2G15 NEDD4L SKIL ZFTA HEY2 MGLL DIXDC1 KCNA3 P2RY13 CLBA1 TRO ACTL6A ALDH4A1 C4orf46 TREML2 TNFSF13 BORCS7 FBP1 OSCAR PRR5-ARHGAP8 SIGLEC10 PLXNA3 KAT2B EXTL2 SCML1 BPGM XCL2 ALDH2 GRTP1 THBS1 DEF6 PTPRCAP GLYCTK ERI2 PGLS LIME1 BCL2L1 FANCB TACC3 SLC25A45 HCFC1 CYP2R1 FCGRT CXCL3 STXBP1 C3 ATP6V0A1 CFTR TIPARP PRR12 CPPED1 RAB3IP FPR1 ARMCX2 CCDC88B CCDC184 CCL20 FBXO6 BTN3A2 RTL5 RGS19 NT5DC2 BIRC3 NFKBIZ BBS12 ZNF791 FILIP1L PARP15 IL6R PUS3 KLF3 MORF4L2 SMIM5 ARB2A UNC13D PCGF5 DNAH11 CAPN1 MS4A14 ZNF582 FBXO36 DHCR7 APOBR TUFT1 S1PR3 FLT3LG TSFM TLR3 A2M ICA1 EFNA4 TSPAN7 ACER1 ULK2 ZNF799 PHLPP1 ARAP1 BNIP3L LPAR5 ELP6 ADAMTS8 FGD3 AHCY HOXB6 ACSS1 RAB3A CA2 ERRFI1 PPARD H2AC11 CRYBG2 CREG1 SIGLEC7 CENPW SLC7A11 GTF2B OAT CHD3 BCORL1 MAPKAPK3 LAIR1 SCOC CAST WDR47 RPS6KA4 IFT46 H4C6 ATP2A3 SYTL1 SPIRE1 DYSF NME8 HLA-DQB1 LRRC42 GPX4 NDUFB2 SIGIRR TMEM216 IGSF6 TSHR SLC35F3 CD244 C1orf74 LY6E DBNDD1 CCDC85C OSM EFNB2 HHEX NRP1 SPC25 CD9 TRA NRROS KLHL42 FES ACSBG2 C2orf15 ISOC2 CDK2AP2 SH3BP5 KLHL25 GYPC DOC2A TDRKH IRF8 TNFRSF14 ATP5MC2 PLOD3 CTIF ADA2 GZMK APOBEC3G SGO2 HES1 CTSO LRRC70 MLKL CDH18 ZSCAN21 CEP112 GNLY MYH10 PRF1 TNF CDKL1 CALU FAM153A SDS GTF3A NCALD DEPDC7 SLC38A2 SCD HDAC3 H3C10 E2F2 SULF2 FBXW4 CELSR1 FAM131A DUT MT1G ZNF30 CAPN2 CREBBP HOXB2 PSTPIP1 ANKRD6 TK1 ETNK2 EED WASF1 PCDH15 TRIM8 CD3D CCDC47 ELL3 CCDC7 DNAJB5 USP45 IMPG2 CLEC4C IDI1 DNAJC28 PLBD1 CTSB NOS3 RTN1 HIPK3 POU2F1 APLP1 ALAS1 MNMIP1 DHRS4 GOLGA8G RPTOR IL23A CD40LG TNFSF10 KCTD12 RMP64 ALYREF CDC25B GZMH LRTM3 PRRT2 CYP1A1 CHN2 CASD1 DOCK2 ADO KPNA2 LILRA1 THSD1 ZNF436 CCRL2 USP44 PANK3 SIRT4 ARMCX5-GPRASP2 ZCCHC24 CCDC28A PRB3 CCDC110 ASGR1 ADGRE3 MARCKSL1 CDA CCDC134 OR52K2 LNP1 SRSF8 PTPRK GRAP2 OLR1 GALE LRRC37B ASMTL PPM1N SIDT1 CST7 DENND1C RNASEH2B CAMK2D H2BC9 STAB1 ARHGAP30 PLSCR3 OAS1 RIPOR2 DYRK3 TRMT61A ADH1B NEURL1 NFE2L3 HPR FAM217B IFITM1 NEK1 ECHDC2 ARHGAP9 COPB1 BCL2A1 CHRNE RINL AP3B2 GIMAP8 GPRC5C SLC67A1 TUBG1 IFT56 LY86 CD1D ZNG1A CGN SPAG4 SETD1B ZNF3 FCMR PDCD4 FKBPL NLRC4 JRKL EFHD2 SUSD1 CENPA MUC4 FBXL2 INTS13 UBA3 YIPF5 ZNF728 ABCG5 PRORP CKAP2L HLA-DPA1 DMTN AAK1 NARF CBX1 P4HA2 PBK FRMD6 SMAD1 SCN2A METAP1D MAPT CCR8 HBA2 LIMD2 FKBP7 TULP3 KYNU GABARAPL1 DISC1 PHF19 CXCR2 FAIM MMP9 CSF3R IL12RB1 DUSP10 KIF18A HSPA2 CLP1 SLC35A2 CARMIL2 ARL13B DPF3 MED16 ZNF143 PTTG1 CRIP1 TRIOBP CRYM TMEM272 TRAF3IP3 CD300C GMNN EIF5B TBC1D4 HBS1L MPDU1 RASGRP2 ITGA4 H1-5 SLC2A13 GPM6A PROCA1 GSTK1 SMPDL3A CCDC88A HVCN1 CBFA2T3 TRAF5 C19orf38 FABP5 CERKL ANO10 IFI35 SASH3 MEX3B SLC25A23 LTB MAMSTR PLCB2 BNC2 EPB41L2 RLF CTSW FOLR2 GALNT12 FGL2 CACNA2D4 CENPF FHIT FIS1 GDA WDR49 MZB1 NRIP3 IRGM CISH CCDC77 IL32 ZNF184 DNMT3A ZG16B MAST1 GRK6 ANAPC15 MAGI2 LIMS3 BIN1 EMP3 CD52 PLAAT4 NMRAL1 FAM78A YBX2 NLGN2 EVL ACTRT3 ELOVL1 PSMB10 CALHM6 REPIN1 RNASE1 DCLRE1B PRR19 ARPC1B DDX20 C20orf96 DLL1 LAT EPM2A SCCPDH TNXB PIK3CG RASAL1 PDF RPRD2 MSMO1 EIF3F ZNF831 GPR63 EP300 NAALADL1 NCOR2 NPM3 FAM184A ASAP3 SPAG7 LGALS9 VNN2 CLC IDH1 TRB TBC1D10C LYPD3 CHAC1 CLEC9A UBE2A ZCWPW1 RUMY1 NAAA SELPLG LMNA SLC27A3 PHETA2 KAT6B MTMR1 ERO1A NEK11 FAM234B LOXL1 VCAN ZNF239 SMCO4 RAD9A KCNAB2 EFHB HGD PCED1B SELENOP TNFAIP6 PARP4 C2CD2 PTGR1 NKD1 PARP3 EGR1 ATXN7L3B BSDC1 C10orf105 ARL6IP6 IL10RA IL31RA SNX32 STMN1 NKG7 IER3 TMC4 SHISA5 MED21 CMTM7 S100A6 CACNA2D2 SMC1B MAD1L1 SMARCB1 TRIB2 LANCL2 ADAMDEC1 ICAM3 EIF4E GGH GPX3 HSPB1 PGGHG PDE4B PELO RHCE VAMP5 DDAH2 CEP15 SLC2A9 CD83 CCDC171 ATXN3 PLP2 RTN2 ZFY C1orf141 ZSCAN22 DMWD PHF2 CEACAM4 ZNF362 SCIMP HDAC4 RARS1 AAMP GMFG CD300E FCN2 SPN H2AC8 SDE2 RGS2 CD38 CTH FANK1 S100A10 CEND1 SLC16A11 HSD17B6 CREB5 IRAG2 CSRP1 NUP54 LAIR2 PTCD3 OSER1 ATAD5 CLEC7A PTPRU CD48 DOK2 PARVB ZNF732 MPRIP PSRC1 SECTM1 CZIB TMEM80 FMNL1 STX11 KCTD6 ARMH1 ATP23 POLE4 FTCDNL1 GSTT1 DECR1 ZNF280B RCC1L PICK1 TNFRSF17 GARNL3 NHSL2 AIF1 ZNF778 CDC45 IFITM2 GADD45B TLR4 C1QB UBTD2 HILPDA KCTD21 TPPP3 FPR3 CTSL ANKRD18A TUBB2A AGPAT4 ULBP2 RNF43 TCFL5 ARHGEF40 ARHGAP18 CTNNAL1 KCNK10 UBASH3A LILRB1 LRP2 IQCH ABCB1 TMC8 DOCK1 SIRPB2 CLPP SULT1B1 FOSB ZNF77 FAM53C RNF214 DEPP1 DUSP22 DOK4 SERPINF1 CSPP1 KRT1 TMEM18 LIPN DOCK8 PLXNC1 TAC3 GPC2 LXN GRK2 DRC2 AMN1 PFKFB3 RRM2 ID3 PDLIM7 CYB5R1 NFE2 MYLIP CAMSAP2 CTTNBP2NL TXK C3orf18 ARL6 SLFN11 NSG1 GNG2 CXCR6 HAUS4 CDR2L NAB2 CDC20B PTCH2 ATF3 NHSL3 SLA2 MEI1 TMEM229B DLL3 BAIAP2L1 BARD1 FCRL6 NAV2 SHISAL2A APOBEC3C TMEM35B TMEM92 ZNF526 CD93 NSMCE1 ITGB2 TNNI2 PSD4 SLC46A1 KLRB1 ALDH16A1 ZMYND11 TEC SEMA5A MMEL1 PPAN BAIAP3 SPIN2B GOLGA7B EML6 DCDC1 AK5 ARMC1 RASAL3 SH3BP1 SEC16B PDE6B PIR CARD11 PARD6B DENND2C CACNA1C ELF4 APOBEC3A DOCK5 DCTN6 TEDC1 EEPD1 ARHGEF11 MYCL H2BC13 LAGE3 UBE2L6 COMMD7 PMEPA1 OGT POGLUT3 H2AC16 TP53I3 CEP95 MRPL54 S100A5 NABP1 CTR9 NKIRAS1 ATG4A C11orf21 CITED4 CXADR CLEC2B ZCCHC14 HERC6 RNF135 HYKK GNPDA1 ARRDC3 DUSP5 EFNA3 TXNIP BRPF3 RNASE6 HES7 DNASE1L3 NAGPA CCDC74A WIPF1 RCAN3 PPP2R5A PRKAR2B CATSPERD FCRL3 TAGAP FSTL1 DNAAF8 SUV39H2 H3C3 SYN1 TNFSF8 DEDD TEX2 MITF PDLIM2 URM1 FAHD1 COMMD4 CCNJL ASL DUSP8 AVEN PTPRN2 FAAP24 VRK2 TIMM22 KIF27 KLHDC9 ZNF34 COA7 GLI1 TMEM52 FCER1A RAB11B KBTBD11 GUCY1A1 SQLE MPEG1 FAM161A SUCNR1 MUC1 PRMT5 AIP CD53 ZFX ADGRL1 POTEE MRM1 SMYD2 ITGAM CDC14A CILK1 SLC25A19 MAD2L1BP RPAP3 CCL28 GLT1D1 TMEM198 H2AC12 TSPAN2 MARVELD1 DEPDC4 HRH2 TYW1B TTC27 IFT43 LYRM7 TMPRSS6 C11orf68 ZBP1 NIPAL2 APLF GZMB C5orf58 CASP4 PTPN18 FKBP14 RPS6KA2 PYHIN1 BAG2 DIAPH3 YJU2 PARVG WNK2 PLCD3 WIPI1 KLF4 DRC10 PLEKHG3 VSTM1 FGD6 ANP32B BUB1B MICAL2 STAT6 EGR2 JAML USP10 NR1H4 TKTL1 PRKAR1B RWDD2A SULT1A1 PYCARD ADCY8 RHPN2 SBNO1 ME3 PPP3CC COG7 EME1 CD1C CORO1A IFT52 PITPNC1 GCAT OTUD7A IRF6 ASGR2 TLE6 OVGP1 PIP5KL1 SLC11A1 PTPN20 ANTXR2 SHISA2 NOP2 FGF13 PCSK1N ZDHHC21 MEF2C CELSR2 SAMD3 LENG9 CHST6 CDC42SE1 MIIP TAPBPL TUBB3 RTP4 DNHD1 GSTA4 SLC25A4 DERL3 ACY1 CHD9 FLOT2 PMF1 TMEM150C SYK EVI5 ATAT1 MAOA ZNF57 ZNF155 CARD6 SERTAD1 CARS2 ENPP3 CCDC183 UFC1 COXFA4L3 SLC37A1 EPHA2 ADAM8 MYO1G GPX7 MX1 CLIC1 SLITRK2 MGMT DYNC1LI2 CEBPD MTHFS DBN1 ITSN1 SIRPG CPM JAK2 EPOP TULP1 MVD H4C2 DPP3 ALOX5 KCNH4 MDFIC VSTM2A GPN3 CMTM2 RPP25L SIK1 RAB13 CSTA DGKA TET1 PIK3R1 CD37 VAMP8 CD300A ZDHHC1 ZNF415 ZNF165 CD7 CFHR3 TRMT10C CDKN1A HMSD DDIT3 MAMLD1 KRT222 LGALS2 BMP6 PPP1R15A NLRX1 IFITM3 GIMAP6 AHNAK PYROXD2 EIF4EBP3 ESR2 C12orf60 TMEM101 MED20 S100A4 FBXL17 TM2D3 TUBB GET1 FBXO48 PIMREG PACSIN1 CD6 C1QA PEMT PBX1 BIN2 JUNB FAM124B LAMP5 TSPAN18 AURKB SEPHS2 WAS KLF2 ARHGEF1 AOC2 HES6 CX3CR1 PCBD1 SHROOM4 UBA7 ABCA6 PKP4 F11R LILRA5 S100Z COL1A1 PILRA SLC41A2 PTGER2 SH3KBP1 RASGRP4 MPZL1 STS FAM234A SPNS3 MPP1 ANO9 POLB SAMD10 CLEC10A CLMB CLIC4 NCR3LG1 RBP7 CD33 TMEM38B CCND3 CCDC62 DYNC2H1 EPS8L2 ARHGAP45 UPK3A PAFAH1B3 CD28 LILRA4 CES1 CD3E ZBTB7C EBF4 LCN10 TYMS SORCS3 ADAMTSL2 FIGNL1 FAM156B FGD1 ARHGEF10 TGFA APOD CCDC102A ST6GAL1 NT5C TRIM14 ING5 FGFR4 MYL6B PLD3 ADCY7 TRIT1 HK3 LSR CXXC4 AVIL PDSS2 RAB37 NEFM PLD4 SCRN1 SLC46A2 PCED1A TMC3 LRRC25 PACSIN3 C22orf42 TEX30 CASP5
Column: mmc4.xlsx-Romi-v-Untx_DEGs-Gene

Paper: PMC6711861
